Paper: PMC11314220
Gene lists read by software from the paper's tables and supplementary files (Rummagene). Names were converted to human gene symbols, whatever the organism studied; row order is not kept.

Column: nutrients-16-02556.nxml-Table_4-Gene
Genes (19): ABCA1 ABCG2 APOA1 BUD13 CD36 CYP3A4 CYP4F2 DGAT2 LPL MGLL NKAIN3 NR1H2 PLIN2 PNPLA3 PPARA PPARG SUGP1 TM6SF2 TTPA

Column: nutrients-16-02556.nxml-Table_5-Gene_a
Genes (5): ABCA1 BUD13 CD36 MGLL PPARG
